Gene lists read by software from the paper's tables and supplementary files (Rummagene). Names were converted to human gene symbols, whatever the organism studied; row order is not kept.

Genes (8): BCL2L1 ANLN AURKB ASPM BCL2 ATM ARL3 AURKA
Column: Data_Sheet_1.PDF-3-Unnamed_2

Genes (8): KIF1B KIF18A KIF15 KIF14 KIF11 KIF18B KIF22 KIF20A
Column: Data_Sheet_1.PDF-3-Unnamed_5

Genes (9): DDX60L DDX60 BCL2L1 BCL2 RIGI AIM2 DDX21 DTX3L ADAR
Column: Data_Sheet_1.PDF-3-2

Genes (28): TOP6BL CCNA2 CDCA4 CCNF CDC14B BUB1 CENPH CDK1 CCNE1 CCNG2 CDCA8 CENPE CDCA7 CDCA5 BUB1B CCNYL1 CCNB1 CDCA3 CENPF BRIP1 CCNB2 CDKL1 CDCA7L CDKN2C CDK6 CDC20 CDT1 BRCA1
Column: Data_Sheet_1.PDF-4-BIRC6

Genes (26): MAD2L2 MCM2 MKI67 PKMYT1 MELK PKP4 NUSAP1 NCAPG2 KNTC1 NCAPG NCAPH LZTS1 LIF MCM7 PCNA LRP5 NDC80 PHLDA1 NUF2 MYBL2 LIG1 PHGDH MAD2L1 MCM4 KIFC1 ORC1
Column: Data_Sheet_1.PDF-4-KIF2C_KIF4A

Genes (28): SAMHD1 IFI35 IRF1 IFIT1 IFITM3 OASL MX1 PLSCR1 IFI6 IRF7 IFT43 IFIT3 ISG15 RSAD2 IFNGR2 IFIH1 OAS1 IFIT2 IRF8 IFI44 IFI27L2 IFIT5 IRF9 PARP9 IFI27L1 OAS2 RTP4 OAS3
Column: Data_Sheet_1.PDF-4-GBP1_HERC5

Paper: PMC10987949
